Paper: PMC5518441
Gene lists read by software from the paper's tables and supplementary files (Rummagene). Names were converted to human gene symbols, whatever the organism studied; row order is not kept.

Column: PTR-31-1034-s001.docx-2-Illumina_Gene_ID
Caption: and cinnamyl acetate (15%). The original gas chromatography–mass spectrometry chromatogram is shown in Fig. **S1**  Fig. S1. The chromatogram of cinnamon bark essential oil (CBEO) analyzed by gas chromatography–mass spectrometry (GC–MS). Table S1. Chemical composition of cinnamon bark essential oil (CBEO) analyzed by gas chromatography–mass spectrometry (GC–MS). Table S2. Glossary of biomarkers of system HDF3CGF used in the study. Table S3. The 200 genes most‐impacted by cinnamon bark essential oil (CBEO). Table S4. Top 20 genes regulated by CBEO in the canonical Mitotic Roles of Polo‐Like Kinase pathway. Fold change over vehicle was shown in log2 ratio form. Table S5. Top 15 genes regulated by CBEO in the canonical Mismatch Repair in Eukaryotes pathway. Fold change over vehicle was shown in log2 ratio form. Table S6. Top 20 genes regulated by CBEO in the canonical Protein Ubiquitination pathway. Fold change over vehicle was shown in log2 ratio form. Table S7. Top 20 genes regulated by CBEO in the canonical NRF2‐mediated Oxidative Stress Response pathway. Fold change over vehicle was shown in log2 ratio form  Click here for additional data file
Genes (153): ACKR3 ADAP1 AFP AKAP12 AKR1B10 AKR1C2 AKR1C3 AKR1C4 ASCL2 CA12 CCL26 CCL3 CCL3L1 CCL3L3 CCL5 CCL7 CCNA2 CD38 CD74 CDC20 CDC45 CDCA5 CDCA7 CDK5RAP2 CFB CLIC6 COL4A1 COL4A2 CX3CL1 CXCL6 CXCL9 DDIT3 DDX10 DHRS7 DNER EDNRA F2RL2 F3 FAM20A FAM20C FAM43A FLRT2 FLRT3 FRMD4A G0S2 GADD45A GAS1 GBP5 GCLM GDF15 GINS2 GLA GLDN GNA15 GPM6B GRAMD1A H4C3 HAS3 HECW2 HLA-DRA HLA-F HMMR HMOX1 HSD11B1 HSPA1A HSPA1B HSPA6 IGFBP7 IL32 LIPG LRRN3 MACROH2A2 MAD2L1 MAP2 MCM10 MCM2 MCM4 MCM6 MELK MKX MMP10 MMP12 MT1E MT1F MT1G MT1H MT1M MT1X MTHFD2L MYH11 NCAPG NOD2 NR4A2 NTN1 NUSAP1 OSGIN1 PBK PCLAF PI3 PIR PLK4 PLPPR4 PRC1 PSTPIP2 PTGES PTGR1 RAD51AP1 RARRES1 RDH10 RFC4 RHOU RIPOR3 RRM2 SEL1L3 SEMA4D SEPTIN4 SERPINB7 SERPINE1 SFRP2 SHROOM3 SLC12A8 SLC26A4 SLC2A5 SLC39A8 SLC3A2 SLC43A3 SLC7A11 SLCO2B1 SOCS2 SPP1 SRGN SRXN1 STX11 TGM2 THBS1 THBS2 TMEFF2 TMEM132A TMT1A TNFSF10 TNFSF18 TOP2A TRIB3 TRIP13 TSPAN13 TYMS UBD UBE2C UHRF1 VCAM1 WNK4 XIRP1 ZWINT
